Source: Rummagene, which extracts columns of genes from supplementary tables. Genes are given as human symbols even where the study used another organism, and not in the table's order.

Genes (56): ABCD1 ABT1 ACHE ACP5 ACTR1A ADAMDEC1 ADAR ADARB1 ADORA3 ADRM1 AGTRAP AIF1 AKT3 ANLN APOBEC3G APOE ARG1 ARHGAP22 ATP5PO BARX2 BATF BCL11B BTLA CCL1 CCL19 CCL3L1 CCL5 CCR2 CD14 CD160 CD2 CD244 CD3D CDC7 ENO1 EREG FASLG FCGR3A GCK GZMB HLA-A HMGB1 IDO1 IRF8 JAML KIF20A KIR2DL1 LDLRAP1 LRRC25 PGK1 PSMD14 SCML4 STAT1 THPO UBA2 ZBTB20
Column: CAS-111-4031-s004.xlsx-Supplementary_Table_2-Unnamed_3
Caption: All data analyzed during this study are included in this published article and its **[Link]**  Table S2  Click here for additional data file

Genes (56): ACTR1B ADAMDEC1 ADORA3 AHSA1 AIF1 ALDH1B1 ALDOA APBB1IP APOL6 APP ASPM ATG7 AXL BCL11B BIRC3 BTLA C11orf96 C1QC CBX1 CCL1 CCL21 CCL5 CD14 CD2 CD34 CD3E CD68 CD72 CD96 CDK2 CLEC7A CLIC3 CLNK CNTFR CST7 CXCL10 EBI3 ENO2 FASLG FCGR3B FGFR1 GZMH HLA-B IRS1 ISG15 KIR2DL1 KIR2DL2 PBX3 SAE1 SEC61B SIGLEC9 SLA2 THEMIS TLE5 VSIR ZBTB20
Column: CAS-111-4031-s004.xlsx-Supplementary_Table_2-Unnamed_4
Caption: All data analyzed during this study are included in this published article and its **[Link]**  Table S2  Click here for additional data file

Genes (59): ALOX15 ANAPC1 AOAH APBA2 APBB2 APOBEC3A AQP9 ARG1 ARHGAP15 AURKA BCAT1 BCL11B BST2 C1GALT1C1 CAPG CCL1 CCL11 CCL14 CCL2 CCL4 CD160 CD163 CD2 CD244 CD28 CD3G CD72 CD74 CD8A CDH2 CLEC5A CMA1 CREB1 CXCL9 DBF4B DNAJC15 ENO1 ENO3 FCGR3A HLA-C HUWE1 IDO1 IFIT1 IGF1 IL12RB2 IVNS1ABP KIR2DL3 MARCHF7 NCAM1 NUP160 PDE4B PSMA8 PSMD14 SIGLEC7 SIRPG SPOCK2 THEMIS TRIM26 VSIR
Column: CAS-111-4031-s004.xlsx-Supplementary_Table_2-Unnamed_5
Caption: All data analyzed during this study are included in this published article and its **[Link]**  Table S2  Click here for additional data file

Genes (61): ALDOA ANAPC10 APOL3 ARHGAP25 ARHGAP8 ARRB2 ATL2 AURKB B2M BHLHE41 BIN2 CCL13 CCL17 CCL22 CCL23 CCL26 CCL3 CCL3L3 CCL5 CCL7 CCT5 CCT6B CD14 CD226 CD247 CD27 CD3D CD6 CD68 CD86 CDH2 CDKN1A CREB3 CRTAM CSF1R CTLA4 CTSS CXCR6 ENSA EREG FCGR3B FOXP3 GFI1 GZMK HLA-DPA1 HLA-DRA HLA-E IL15 INO80 KIR2DL2 KIR2DL4 KLRB1 LAMP3 MIS18A MX1 NCR3 PPARGC1A PRXL2C RNF41 TPI1 TREM2
Column: CAS-111-4031-s004.xlsx-Supplementary_Table_2-Unnamed_6
Caption: All data analyzed during this study are included in this published article and its **[Link]**  Table S2  Click here for additional data file

Genes (59): ACOD1 ALDOB ANAPC11 APOL6 ARHGAP9 ATP8B4 ATRX BCL2 BIRC5 C1orf162 C5AR1 CAMK4 CCL14 CCL17 CCL22 CCL26 CCND2 CCT6B CD163 CD207 CD247 CD27 CD28 CD300LF CD37 CD3E CDKN1B CRLF2 CRTAM CXCR4 CYBA CYTH1 EBI3 EOMES FCGR3A FOXN3 FOXP3 GAPDHS GPR171 IFIT3 IFNG IKBKB ITGA4 ITGAX KIR2DL4 KIR2DL5A KIR3DL1 KLF12 KLRC1 MAL NOD2 OAS3 PFKP PGAM1 PSMD14 STAT1 STX4 TAP1 TIFAB
Column: CAS-111-4031-s004.xlsx-Supplementary_Table_2-Unnamed_7
Caption: All data analyzed during this study are included in this published article and its **[Link]**  Table S2  Click here for additional data file

Genes (57): ADAP2 ALDOC ANAPC13 AQP9 BCL2A1 BIN2 BUB1 CAPS CASP3 CCDC102B CCL18 CCL3 CD244 CD274 CD28 CD300LB CD302 CD33 CD3D CD3G CD5 CD68 CD80 CDC5L CETN3 CSF2RA CYBB DCANP1 ERO1A FASLG FCGR2A GADD45B GCKR HAUS1 IFI35 IFNG IL18 IL2RA IL32 INS KIR2DS1 KIR2DS2 KIR3DS1 KLHL30 KLRD1 L1CAM LIF P2RY10 PRCP REX1BD SIGLEC16 SLC11A1 STAG1 STUB1 TAP2 WIZ ZNF831
Column: CAS-111-4031-s004.xlsx-Supplementary_Table_2-Unnamed_8
Caption: All data analyzed during this study are included in this published article and its **[Link]**  Table S2  Click here for additional data file

Genes (57): ALDOB ANAPC10 ANAPC2 APP ARRB1 ATP5F1B BTK BUB1B C1orf54 C3AR1 CCL18 CCL19 CCL23 CCL5 CCNA2 CCR7 CD247 CD28 CD3D CD3E CD6 CD84 CD86 CD93 CNR1 CSE1L CSF3R CTSZ DBF4 FCGR1A FCGR2B FGF18 FOXP3 GAPDH GEM GRB2 GZMB HAUS3 INSR IRF7 ITK KIR2DL1 KIR2DS2 KIR2DS5 KIT KLRK1 LIPA MAP4K2 NCR1 NDC80 PDCD1 PLSCR1 PTPRCAP SSB TAPBP TLR8 ZP4
Column: CAS-111-4031-s004.xlsx-Supplementary_Table_2-Unnamed_9
Caption: All data analyzed during this study are included in this published article and its **[Link]**  Table S2  Click here for additional data file

Genes (54): ANAPC4 ARIH2 ATP5MG C1QA C1orf162 CAMLG CCL19 CCL20 CCL22 CCL7 CCL8 CCNB1 CD3E CD3G CD40 CD69 CD96 CDC20 CENPA CHI3L1 CNR2 COL17A1 CTLA4 CTSD CXCL1 CXCL10 CXCR3 EIF2S1 FCGR3A FUT5 GAPDHS GZMH IFIT2 IGF1 IL33R ITGAM KIR2DL2 KIR2DS3 KIR3DL1 KLRB1 KLRF1 KLRG1 KNL1 LILRB2 LRP1 MAP4K1 PFKFB1 PTGDR PYCARD STX4 TBC1D10C TPMT VEGFA ZP3
Column: CAS-111-4031-s004.xlsx-Supplementary_Table_2-Unnamed_10
Caption: All data analyzed during this study are included in this published article and its **[Link]**  Table S2  Click here for additional data file

Genes (55): ANAPC5 ATP6V1A C1QB CCL19 CCL22 CCL5 CCL7 CCNA2 CCNB2 CCR1 CD209 CD3G CD40LG CD6 CD69 CD7 CD8A CENPC CHIT1 CPM CSF1 CXCR6 CYTH1 EBI3 EIF1 EMILIN2 FERMT3 FZR1 GAL GIMAP5 GPI ICOS IFNG IL12RB2 IL9R ITGAX KIR2DS5 KIR3DL2 KLRC3 LHX2 LILRB5 LRRC42 MXI1 NOD1 OAS2 PDCD1 PRXL2C PSME4 PSTPIP1 SEC24B SERPINB9 SH2D1B TNFAIP3 TNFSF4 UBASH3A
Column: CAS-111-4031-s004.xlsx-Supplementary_Table_2-Unnamed_11
Caption: All data analyzed during this study are included in this published article and its **[Link]**  Table S2  Click here for additional data file

Genes (51): ANAPC7 BCL2L1 C2 CCL5 CCL8 CCNB1 CCR3 CCR7 CD14 CD3D CD4 CD68 CD69 CD80 CD8A CD8B CD96 CLC CLEC5A CORO1A CSF3R CTLA4 DAXX EIF4A1 F3 FCN1 FLT3LG GAGE2A GEMIN6 GPR171 GPSM3 HMGB1 IER5 IL15 IL4R ITM2A KIR3DL1 KIR3DS1 KLRD1 LST1 LY9 MADCAM1 MARCO OGDH P2RX7 PFKFB1 PKM POLD3 SEC61G TAP1 UBE2E3
Column: CAS-111-4031-s004.xlsx-Supplementary_Table_2-Unnamed_12
Caption: All data analyzed during this study are included in this published article and its **[Link]**  Table S2  Click here for additional data file

Genes (54): ACAP1 AP1B1 C1QB C1QC C3AR1 CCL8 CCNB2 CCR4 CCR7 CD14 CD2 CD3E CD5 CD68 CD7 CD86 CDK6 CDKN2AIP CETN3 CHI3L1 COL8A2 DGKH EIF2AK2 ENG ENTPD1 ERBB2 FES FOXJ1 FPR1 GPT2 HK2 HTR2A IFI16 IGFBP5 IL18BP KIR3DL2 KLF12 KLRC3 KLRF1 KLRF2 LCK MAPK4 MMP12 MYH10 NDC1 NUDC PDIA3 PFKFB2 RGS16 SEC23A SH2D1A SP140 TLR4 TNFRSF25
Column: CAS-111-4031-s004.xlsx-Supplementary_Table_2-Unnamed_13
Caption: All data analyzed during this study are included in this published article and its **[Link]**  Table S2  Click here for additional data file

Genes (54): AP1G1 C5AR1 CCNE2 CCR4 CCR7 CCR8 CD27 CD38 CD3G CD6 CD8A CFP COL8A2 COLEC12 CSE1L CSF2 CTLA4 DLL4 DNAJB1 FCAR FCRL3 FGR FOXP3 FPR2 FUT4 GAB2 GAPDHS GPR174 IFI27 IL1R1 IL4R KANK2 KIR3DL3 KLHL30 KLRD1 KLRG1 LDHA LRRC41 LTF MNDA NCALD NCF2 NOTCH3 PCLAF PFKFB3 PRKAA1 RSAD2 SEC61A1 SIT1 SNURF STAG2 TGFBR1 TNFRSF25 TNFRSF9
Column: CAS-111-4031-s004.xlsx-Supplementary_Table_2-Unnamed_14
Caption: All data analyzed during this study are included in this published article and its **[Link]**  Table S2  Click here for additional data file

Genes (52): AP1M1 ATG7 CCR1 CD163L1 CD1A CD1B CD28 CD40 CD5 CD70 CD8B CDC20 CHI3L1 COCH CSF1 CST7 CTSK DBF4 DPYD EXT1 FASTKD4 FLT3LG FRAT2 GDF15 GEMIN6 GNS HAVCR2 HLA-A ICOS IFI30 IGF1 IL2 IRF8 ITGAL KLRC2 KLRF1 KLRK1 LDB3 MLXIPL MND1 MRC1 MX2 PFKFB4 PFKP PIK3CG PRKCQ RCSD1 SLAMF6 SPCS3 TIGIT TNFRSF25 YPEL1
Column: CAS-111-4031-s004.xlsx-Supplementary_Table_2-Unnamed_15
Caption: All data analyzed during this study are included in this published article and its **[Link]**  Table S2  Click here for additional data file

Genes (51): AP1M2 CCNA1 CCRL2 CD1B CD1E CD28 CD3D CD6 CD96 CDC6 CHI3L1 CLEC10A CMC1 CR2 CTLA4 CTSW CXCL3 CXCL5 ERBB3 GADD45A GNLY GPR27 GRN HAVCR2 HLA-B ICOS IFI35 IL1B IL34 IRF1 ITGAM KIF2C KLRB1 KLRC3 LCK LTF MAPRE3 MPZL1 MS4A6A NCAM1 PFKFB2 PFKL PGAM2 PHLPP1 PILRA POLR3F PTPN13 RBCK1 RYR1 SH2D1A SLC25A10
Column: CAS-111-4031-s004.xlsx-Supplementary_Table_2-Unnamed_16
Caption: All data analyzed during this study are included in this published article and its **[Link]**  Table S2  Click here for additional data file

Genes (53): AP1S1 C5AR2 CD163 CD1C CD3D CD3E CD80 CD8A CDCA2 CEACAM6 CEACAM8 CEMP1 CLEC4A CLIC2 CRTAM CXCL5 CXCL9 CYBB DPP4 ENO4 F11R FCER2 GPT2 GUSB GZMM HCK HGF HLA-C HRAS ICOSLG IFI44 IRF6 KLRC3 KLRC4 L1CAM MCM3AP MRPS16 MYBL1 NCR1 NR4A2 OAS3 PARVG PELO PFKFB3 PFKM PLCG2 SEC61B SELE SIRPG SKAP1 TGFBR2 TIGIT ZWINT
Column: CAS-111-4031-s004.xlsx-Supplementary_Table_2-Unnamed_17
Caption: All data analyzed during this study are included in this published article and its **[Link]**  Table S2  Click here for additional data file

Genes (51): AAAS AP1S2 CD160 CD1D CD247 CD274 CD300A CD3E CD3G CD6 CD86 CD8B CDCA3 CLEC2D CLIC2 CRTAM CST7 CXCL10 CYP27A1 DNASE2B FASLG FOXP2 GPD1 GZMA HLA-F HMOX1 ICOS IFI44L IL12RB1 IL27RA KLF9 KLRD1 LAG3 LILRA1 MRC2 MUC3A NKG7 NOS2 PCNA PFKFB1 PFKP PLEK PMF1 PSAP PYHIN1 RNASE2 SELP SIGLEC7 TNFSF10 TRA WWP1
Column: CAS-111-4031-s004.xlsx-Supplementary_Table_2-Unnamed_18
Caption: All data analyzed during this study are included in this published article and its **[Link]**  Table S2  Click here for additional data file

Genes (51): AP1S3 CD1E CD4 CD48 CDCA5 CDK1 CHST7 CRYBB1 CTLA4 CTSW CXCL11 CYRIA DCSTAMP EMP1 EP300 GNLY GZMH HLA-G IDO1 IFI6 IFIT3 IL12RB2 IL6ST IRF9 KIAA0930 KLRF2 LAIR1 LCK LEPROTL1 LILRA5 LYN MS4A2 NCOR2 NCR1 PECAM1 PFKFB4 PGAM1 POGK PRF1 PRSS23 PSMA8 PTGER2 PTGER4 PTRH2 SAMD3 SFRP1 SIGLEC9 SLA2 SRA1 TESPA1 UBE2C
Column: CAS-111-4031-s004.xlsx-Supplementary_Table_2-Unnamed_19
Caption: All data analyzed during this study are included in this published article and its **[Link]**  Table S2  Click here for additional data file

Genes (51): ABCC4 AIM2 AP2A1 BASP1 CCL4 CCR2 CD226 CD247 CD274 CD52 CD68 CDCA7 CLIC2 CR1 CXCL10 CXCL13 DGKA DPP4 EBI3 ESRRB FASLG FDX1 GASK1B GPR171 GZMK IDO2 IFIH1 ITGAV ITK KLRG1 LGALS9 LILRA6 LIME1 LRP1 NUF2 NUP214 PDLIM4 PGAM2 PRF1 PTGES2 PTGIR PYGB RFC5 SAMD3 SH2D1B SIT1 SPC24 TBC1D10C TNFRSF6B TRAT1 TRIM9
Column: CAS-111-4031-s004.xlsx-Supplementary_Table_2-Unnamed_20
Caption: All data analyzed during this study are included in this published article and its **[Link]**  Table S2  Click here for additional data file

Genes (50): AK4 AP2A2 CD28 CD40 CD40LG CD44 CD6 CD74 CD96 CDCA2 CDCA8 CXCL10 CXCL9 DPP4 DSC1 FBXO17 FCGR1A FN1 GASK1B GPC4 GPR18 HIF1A IDO1 IFI44 IFIT1 IGSF6 IL10 IL2RB ITGB5 KAT6A KLRK1 LILRB2 MS4A7 MYOG NKG7 PDCD1 PGK1 PRX ROMO1 S100A8 S1PR5 SGO2 SH2D1B SPC25 ST8SIA4 TCEAL9 TIGIT TNFRSF25 TREM1 TXK
Column: CAS-111-4031-s004.xlsx-Supplementary_Table_2-Unnamed_21
Caption: All data analyzed during this study are included in this published article and its **[Link]**  Table S2  Click here for additional data file

Genes (49): ADGRG1 AP2B1 ARNT BST2 CD38 CD3D CD86 CD8A CDCA5 CDK1 CXCL11 CYP27B1 DCT DUSP2 EFNA5 FES FN1 GM2A GRAP2 HAVCR2 HK3 IFIT1B IL13 INS LCK LGALS9 LILRB3 LNPEP MS4A8 NCAM1 P4HA1 PDCD1LG2 PF4 PKLR PSMA7 PSMD4 S100A9 SERPINB9 SGO1 SH2D1A SIRPG SPN STAB1 TBX21 TIMM13 TLR10 TREML1 UBE2J2 XCL1
Column: CAS-111-4031-s004.xlsx-Supplementary_Table_2-Unnamed_22
Caption: All data analyzed during this study are included in this published article and its **[Link]**  Table S2  Click here for additional data file

Genes (46): ADA2 AP2M1 CD244 CD3E CD44 CD5 CD96 CDKN3 CPO CST7 CYP27A1 DHX58 DNA2 DRD3 ENTPD1 FCMR FOXP3 FRMD4A FSTL1 GPC4 GZMA IFIT2 IGSF6 IL4 LRR1 LRRC25 MPZL1 MRC1 NCR1 NUP93 PDCD1 PKM PMM2 POLR3A PPP1R2 PVR RHOA SLAMF7 SLC4A4 STYK1 TIMM8B TLR2 TREM1 VNN1 XAF1 XCL2
Column: CAS-111-4031-s004.xlsx-Supplementary_Table_2-Unnamed_23
Caption: All data analyzed during this study are included in this published article and its **[Link]**  Table S2  Click here for additional data file

Genes (46): AIRE ANOS1 AP2S1 CD3E CD3G CDT1 CLEC7A CORO1A CTLA4 DHX58 E2F1 EBI3 ENTPD5 FAM162A FBXO27 FES FLT3LG FRMD8 FUCA1 FZD2 GZMB IFIT3 IL6 INSR IRF4 JAK1 LST1 MARCO MT-CO2 NCF2 NKG7 PBX4 PDE4D PPP2CA PRF1 PTPRC PVRIG SGMS1 SH2D2A SLC25A37 SP110 TBX21 THBS4 TK1 TLR7 TREML1
Column: CAS-111-4031-s004.xlsx-Supplementary_Table_2-Unnamed_24
Caption: All data analyzed during this study are included in this published article and its **[Link]**  Table S2  Click here for additional data file

Genes (45): AREL1 ASB17 CD2 CD69 CENPA CMKLR1 CMKLR2 CRTAM CTLA4 CTR9 CXCR6 E2F2 EBI3 GBP3 GGT5 GNLY GZMH HBEGF HLA-G IFITM1 IL12B IL6ST LAX1 LGR4 MARCO MMP9 NCF4 NECTIN2 NFAM1 NPL OASL PGAM4 PIK3IP1 POGK PPP2CB PRKAA2 PRR5 PTPN22 SDC1 SEPTIN4 SLC30A5 TLR8 TNF TNFSF14 TUBB
Column: CAS-111-4031-s004.xlsx-Supplementary_Table_2-Unnamed_25
Caption: All data analyzed during this study are included in this published article and its **[Link]**  Table S2  Click here for additional data file

Genes (42): ARF1 ASB11 CD207 CD3D CD8A CENPE CSF1R CXCL9 DGKA E2F3 EBP EGLN3 ETV3 FZD2 GIMAP5 GLS2 GPR171 GSTT1 GZMM HESX1 IFITM2 IL12A IRAK3 ISG20 JAK2 ME1 MSRB1 NCF2 NOTCH2 NQO2 NUP85 PPP2R1A PPP4R3A PRF1 PSEN1 PSMB8 PTRH2 RBM3 TIGIT TRAF1 TREML4 TXNDC17
Column: CAS-111-4031-s004.xlsx-Supplementary_Table_2-Unnamed_26
Caption: All data analyzed during this study are included in this published article and its **[Link]**  Table S2  Click here for additional data file

Genes (41): ARIH2 ASB5 CD3E CENPF CTSB CXCR1 CXCR3 CXCR6 DHX33 FPR3 GASK1B GIMAP1-GIMAP5 GPR174 GPR19 GRAP2 GRB2 HRH1 HYAL1 ICOS IDO1 IFI44L IFNA1 IFNG KIR2DL1 MS4A4A PC PILRA PLA2G7 PPP2R1B S1PR5 SEC61A2 SF1 SIRT6 SKA1 SPN SUPT20H TIMM13 TNFRSF14 TRIM47 VNN2 WIPF1
Column: CAS-111-4031-s004.xlsx-Supplementary_Table_2-Unnamed_27
Caption: All data analyzed during this study are included in this published article and its **[Link]**  Table S2  Click here for additional data file

Genes (41): ALDOA ASB1 ASB6 B2M B4GALT7 CAMK2B CASP4 CENPL CTSS CXCR4 CYTIP DNAJB1 FEN1 GZMA GZMM HESX1 HNMT HTR2B IFI44L IFITM3 IFNA14 IL12RB2 KIR2DL2 LST1 MSR1 MYDGF PLXDC2 PPBP PPP2R5D SCML4 SERPINB9 SIT1 SLAMF6 SRSF7 TBXA2R TGFB1 TLR9 TMEM255B TNFRSF25 XPO6 ZAP70
Column: CAS-111-4031-s004.xlsx-Supplementary_Table_2-Unnamed_28
Caption: All data analyzed during this study are included in this published article and its **[Link]**  Table S2  Click here for additional data file

Genes (38): ASB10 ASB7 BCL2 BTLA CAMK2G CD276 CEP55 CLEC4C CXCR5 CYBB DDX60 DOCK10 FBP2 FCGRT GZMB HIC1 HTR2B IFNA2 IL18R1 IL2RA IL2RG KIR2DL3 LAG3 MAPRE1 MS4A6A MTFR2 PCOLCE2 PFKFB1 PRAM1 PSMA1 PYHIN1 QPCT SLC15A3 SLC16A7 STYK1 TCTN2 TNFRSF4 TSLP
Column: CAS-111-4031-s004.xlsx-Supplementary_Table_2-Unnamed_29
Caption: All data analyzed during this study are included in this published article and its **[Link]**  Table S2  Click here for additional data file

Genes (38): ARHGAP15 ASB11 ASB8 CD4 CD8A CDC5L CKS1B CXCR6 CYTH4 DOCK2 DUSP2 FERMT3 FOXG1 GZMH HKDC1 IDO1 IFNA21 IGFBP3 IGL IL18RAP LAG3 LGALS3BP MACF1 NME8 NR1I4 PSAP PSMA2 PSME4 PTGDS SLAMF8 TBCC TBX21 TINAGL1 TNFAIP2 TNFRSF13C TNFRSF9 TPI1 UBASH3A
Column: CAS-111-4031-s004.xlsx-Supplementary_Table_2-Unnamed_30
Caption: All data analyzed during this study are included in this published article and its **[Link]**  Table S2  Click here for additional data file

Genes (37): ASB12 ASB9 CHPF CLASP1 DEPDC1 DOCK8 DPYD EGLN3 FADD FGF18 FGFBP2 FLOT1 GBP4 GPD2 GZMK ICOS IFI44L IFNA4 IFNG IL2RB IRF5 KYNU LAIR1 NME8 NPL NRARP PSMA3 PYCARD RAI14 SASH3 SLAMF1 SLC12A8 THUMPD1 TNF TNFSF4 TRPV6 UBD
Column: CAS-111-4031-s004.xlsx-Supplementary_Table_2-Unnamed_31
Caption: All data analyzed during this study are included in this published article and its **[Link]**  Table S2  Click here for additional data file

Genes (37): ACTR3 ADARB1 ADGRE2 ASB13 B3GAT3 CD80 DEPDC1B DPEP2 FLT1 FLT3 FRMD4A FUT5 GIMAP7 GPR171 GZMM IFNA5 IL12B IL2RA IRF8 ITGB3BP KIR2DL1 LAG3 LGALS1 MAP3K8 P2RX7 P2RY13 PSMA4 PYHIN1 RHOG RIPK2 RNF11 SCARB2 SLC15A3 TMC6 TNFSF9 UBE2F XCL1
Column: CAS-111-4031-s004.xlsx-Supplementary_Table_2-Unnamed_32
Caption: All data analyzed during this study are included in this published article and its **[Link]**  Table S2  Click here for additional data file

Genes (35): ASB14 ASB15 CAPZB CARD11 CD27 CHST12 CRYBB1 DLGAP5 EVI2A FCER1G FOSL1 FOXK1 FZR1 GIMAP4 GIMAP7 HMHB1 ICOS IFNA6 IL2RA IL2RB KIR2DL4 LAMP3 LGALS3 MTHFD1L ORC6 PDCD1LG2 PSMA5 PSMB9 RAB1A SCG5 SERPINA1 TNFSF14 TSC22D3 XCL2 ZNF831
Column: CAS-111-4031-s004.xlsx-Supplementary_Table_2-Unnamed_33
Caption: All data analyzed during this study are included in this published article and its **[Link]**  Table S2  Click here for additional data file

Genes (34): ASB12 ASB15 CLEC7A CYRIB DONSON EVI2B FCGR1A GAGE2A GLI4 GPR15 GRAP2 HRH1 HS2ST1 IFNA8 ITK KIR2DS4 KYNU LILRA3 MCL1 ORC3 PGM1 PML PSMA6 PTPRCAP RENBP SGMS1 SLA SLAMF1 SLC7A7 TRAT1 TREM2 TUBB4B VAMP2 ZNF205
Column: CAS-111-4031-s004.xlsx-Supplementary_Table_2-Unnamed_34
Caption: All data analyzed during this study are included in this published article and its **[Link]**  Table S2  Click here for additional data file

Genes (34): ALDH1A2 ASB16 BUB1 CALHM6 CRTAM DTL GNA15 GZMA GZMK HLA-DQA2 HLA-DRA IFIH1 IFNAR1 IFNL1 IGFBP5 IL7R KIR3DL2 KIRREL1 LAMP3 LILRB2 MPI MRC1 NUP88 POLA2 PSMA7 PSMA8 SIGLEC1 SULT1C2 TBC1D10C TGFBI VNN1 WNT5B ZEB1 ZNF528
Column: CAS-111-4031-s004.xlsx-Supplementary_Table_2-Unnamed_35
Caption: All data analyzed during this study are included in this published article and its **[Link]**  Table S2  Click here for additional data file

Genes (33): ASB17 BCL6 CENPI CXCR6 DEFB119 E2F8 FCGR2A FLI1 GNPDA1 GPR34 H2AX HLA-DPB1 HLA-DRB1 IFNAR2 ITK JAK3 KANK2 KLRB1 LAIR2 MAP3K13 MSR1 NOD2 NUP210 PDCD1 PSMB1 SIGLEC5 SLC15A3 TBX21 THEMIS2 UBE2L6 UBE2U ZFP36L2 ZNF747
Column: CAS-111-4031-s004.xlsx-Supplementary_Table_2-Unnamed_36
Caption: All data analyzed during this study are included in this published article and its **[Link]**  Table S2  Click here for additional data file

Genes (31): AHCTF1 AKR1A1 ASB18 CD9 CDC7 CLEC7A DTX3L ECT2 FCGR3B FYB1 GPSM3 HDGFL3 HLA-DRB5 HTR2A IFI27 IFNB1 KLRB1 KLRC3 LCK LDB3 LY9 MMP12 MYC PLA1A PSMB2 PTPN7 SLAMF9 TIMP2 TLR3 TLR8 ZNF22
Column: CAS-111-4031-s004.xlsx-Supplementary_Table_2-Unnamed_37
Caption: All data analyzed during this study are included in this published article and its **[Link]**  Table S2  Click here for additional data file

Genes (30): ACAP1 ADAR ASB2 CCL5 CDH13 CTSS DEFB125 EZH2 FPR3 FYN HRH2 IDO1 IFNE IL2RG KLRC3 KLRD1 LILRA4 MSC NSL1 NT5E NUP133 PIK3IP1 PPFIA4 PSMB3 PTGIR RCN1 TPP1 TREM2 ZFPM1 ZNF609
Column: CAS-111-4031-s004.xlsx-Supplementary_Table_2-Unnamed_38
Caption: All data analyzed during this study are included in this published article and its **[Link]**  Table S2  Click here for additional data file

Genes (27): ASB3 B3GAT1 CD38 CD6 CYBA FBXO5 GAB3 GPNMB HMMR IFNG IKZF1 KLRC4 KLRF1 LGALS9 LY6E NKG7 NR4A3 PDCD1 PSMB4 RASSF4 RUMY3 SEC13 SIT1 VAMP7 VCAN WNT5B ZNF91
Column: CAS-111-4031-s004.xlsx-Supplementary_Table_2-Unnamed_39
Caption: All data analyzed during this study are included in this published article and its **[Link]**  Table S2  Click here for additional data file

Genes (26): ASB4 CCR5 CD274 CHPF2 CYBB ETF1 FANCI GIMAP2 HK3 IFNGR1 IL10 IL13 KLRD1 KLRK1 LTB PDCD1LG2 PPARA PRF1 PSMB5 RPA4 RPS3 RSAD2 STAT2 TIGIT UBE2T WNT5A
Column: CAS-111-4031-s004.xlsx-Supplementary_Table_2-Unnamed_40
Caption: All data analyzed during this study are included in this published article and its **[Link]**  Table S2  Click here for additional data file

Genes (24): ASB5 BIRC5 CD48 CPA3 CXCL9 ENO3 FBXO5 G6PD GIMAP4 ICOS IFNGR2 IL12B IL18BP IL21 KLRF1 LCK MAP4K1 NAP1L1 PDCD1LG2 PLA1A PSMB6 SIGLEC1 TESPA1 UBR1
Column: CAS-111-4031-s004.xlsx-Supplementary_Table_2-Unnamed_41
Caption: All data analyzed during this study are included in this published article and its **[Link]**  Table S2  Click here for additional data file

Genes (25): ASB6 CD7 FCGR1A FOXM1 GIMAP5 IFI30 IFNK IL10RA IL12RB1 IL17F IL1R1 KLRK1 LTA MBL2 MDH2 PIM1 PLA2G7 PRKAG1 PSMB7 RPS9 SAMD3 SIRPG SKA2 SLAMF1 TLR7
Column: CAS-111-4031-s004.xlsx-Supplementary_Table_2-Unnamed_42
Caption: All data analyzed during this study are included in this published article and its **[Link]**  Table S2  Click here for additional data file

Genes (25): ART3 ASB7 CD247 CD3G CHST6 GIMAP6 GINS1 GZMH IFNW1 IGSF6 IL12RB2 IL22 INPP5D ISL1 LAG3 LTB NPAS1 NUP43 NUPR1 PLA2G4A PPARGC1A PSMB8 PTGIR PTGS1 SLC15A3
Column: CAS-111-4031-s004.xlsx-Supplementary_Table_2-Unnamed_43
Caption: All data analyzed during this study are included in this published article and its **[Link]**  Table S2  Click here for additional data file

Genes (25): ASB8 ATF1 FOXK2 GIMAP7 GINS2 IFRD1 IL18R1 IL9 INCENP ITGA3 ITGAM LCK LTA NAALADL1 NTN3 ODC1 PGLS PSMB9 PTGS2 RASSF4 RNF182 SLA2 SLC2A6 TRIM21 ZAP70
Column: CAS-111-4031-s004.xlsx-Supplementary_Table_2-Unnamed_44
Caption: All data analyzed during this study are included in this published article and its **[Link]**  Table S2  Click here for additional data file

Genes (26): ASB9 BPGM CENPS CTLA4 GMFG GMNN IFRD2 IL18RAP INPP4B ITGAX ITK KDR KLRK1 LEF1 NCR3 PCDHA5 PGAM2 PSMB10 PVR RSAD2 SEC31A SOCS1 TNF USP18 WAPL WNK1
Column: CAS-111-4031-s004.xlsx-Supplementary_Table_2-Unnamed_45
Caption: All data analyzed during this study are included in this published article and its **[Link]**  Table S2  Click here for additional data file

Genes (26): ADPGK ATG7 C16orf54 CCR2 CD96 CHST1 CIT GPR171 HJURP IL10RA IL1B ITGB2 KIF14 KIF2A KRIT1 LIME1 NKG7 PLCH2 PRAMEF9 PSMC1 PTGS2 SCML4 SIGLEC1 SOCS3 TLR7 UBOX5
Column: CAS-111-4031-s004.xlsx-Supplementary_Table_2-Unnamed_46
Caption: All data analyzed during this study are included in this published article and its **[Link]**  Table S2  Click here for additional data file

Genes (27): ADAR ALDOB B2M CCL5 CCRL2 CD2 CD6 CHRNA7 EPSTI1 GPC1 GPR18 HMGB3 IL10RB IL21 LAG3 LAIR1 LGALS3 LIG1 LTB OSM PMCH PSMC2 SH2D1A SLC15A3 STAT3 TLR8 TRIM32
Column: CAS-111-4031-s004.xlsx-Supplementary_Table_2-Unnamed_47
Caption: All data analyzed during this study are included in this published article and its **[Link]**  Table S2  Click here for additional data file

Genes (26): BLMH C1S CD48 CD5 CEBPG CENPP GFUS GZMK HMMR HSF1 IL11RA IL21R LAPTM5 LEF1 LY9 MGAT4A OGT PLIN2 PRF1 PRKCB PSMC3 PSME4 PTGIR SLC2A6 STAT5B TNFAIP6
Column: CAS-111-4031-s004.xlsx-Supplementary_Table_2-Unnamed_48
Caption: All data analyzed during this study are included in this published article and its **[Link]**  Table S2  Click here for additional data file

Genes (26): ALG1 BTBD1 CD3E FBXW11 HCST IL12A IL18R1 IL24 ITGAL JMJD8 LEPROTL1 LILRB4 MAD2L1 MAP4K1 MFN2 NAIP PCLAF PRR5L PSMC4 PTPRG RIGI S1PR4 SLCO5A1 TCEA2 TGFB1 TNIP3
Column: CAS-111-4031-s004.xlsx-Supplementary_Table_2-Unnamed_49
Caption: All data analyzed during this study are included in this published article and its **[Link]**  Table S2  Click here for additional data file

Paper: PMC7648030 (part 1 of 3)
